Paper: PMC6428685 (part 3 of 6)
Source: Rummagene, which extracts columns of genes from supplementary tables. Genes are given as human symbols even where the study used another organism, and not in the table's order.

Column: NIHMS1003476-supplement-Data_S2.xlsx-imPC_vs_imSMC-GENE_NAME
Caption: RGS5, MCAM, and CD248 with no or minimal upregulation of SMC genes (Figure 3E; **Data S2**)
Genes (2388): GPC6, PRMT1, AEN, RMND5A, MDK, NAA25, SETBP1, UBE2F, HMMR, DZIP3, MCM8, FXYD5, ARHGEF37, PLA2R1, RNASEL, ZBED5, PDE3B, TCEA1, PTPN14, GAREM1, GPX3, SRPX2, C1QTNF1, RESF1, APLF, PAK1, RILP, SLC7A2, KIT, IRAK1, ROR2, SATB1, PPP3R1, PLXNA2, MELK, BLM, RCOR2, MYOCD, SCN2A, ADGRL4, GINS2, ARHGAP12, SOX13, TBC1D2, MSRB1, MGAT2, RSPO2, DACT1, LDLRAP1, PITX2, FAM110B, PIF1, MAP4K3, TLR3, GNG2, SLC25A4, DAPK1, HTR2B, SPRY2, KLHL15, CCDC91, THAP8, MOB3B, CLMP, GBP1, PLK2, EPHA2, AP1AR, PGD, ZNF554, NUDT7, SHMT2, BHLHE40, MERTK, PLAUR, FOXO4, LYRM1, PRKG1, DUSP10, NAAA, CYTH3, SBDS, KRT19, ALPK3, SPATS2, PLD1, ANTXR1, TOX2, NT5E, SLC40A1, NRCAM, RAB1A, FMO3, SERINC2, DBF4, EEIG1, GAL3ST4, LYSMD2, TACC1, TUB, MTSS1, SGIP1, IFI30, MKRN2, MYLK, CXXC4, ZBED4, GDF6, DOCK11, PRMT2IP, SLC38A4, HFE, CORO2A, EIF3I, LRATD2, ZNF331, SLC43A2, SLC29A2, ANKAR, HTT, NLE1, HMCN1, POLR3B, ST3GAL2, HADHB, PCDHB9, LRRK1, TPD52, IFNGR2, AUP1, APPL2, PPIL3, PXDC1, CPNE8, CDH11, DIO2, TUBA1C, FYCO1, GAP43, FRAS1, USP5, FBXL3, PDGFRB, PTPRF, FOXO1, NIPAL4, NCOA5, GPER1, PAPPA2, CPZ, ZBED1, IP6K3, PXMP4, FGF7, CALM3, PLEKHM2, ANKRD37, ZDHHC17, EPS8, SLC35F2, STAT5B, TSHZ2, FSTL1, CTDP1, OAF, SNX2, LAMB1, PCYT2, GPRC5B, TMEM43, FDPS, SULT4A1, ZFAND5, PHLDA1, NDUFAF7, CGNL1, UST, CPNE7, MET, MIS18A, PCDHAC1, TTLL6, ARPC1B, AGRN, STK26, GCFC2, MAP1A, TXNL4A, SPTLC2, NPAS2, TNFSF11, KCNN2, SEMA3E, JUN, S100A10, ABCC10, GNL3L, DEPDC1B, YPEL4, ZNF853, HMGCS1, CSMD3, CREG1, SCN3A, IGIP, MDGA1, BCAS4, KIF26B, LIPG, TSLP, SLC6A17, ANAPC7, HSD17B2, DENND2A, OSBPL10, RHBDF2, SNTB1, IL4R, KSR1, CTHRC1, LRRC4C, ACVR2A, FAM120A, TMEM158, CARS1, DNAJB12, IGF2BP3, CNBP, SNAPC1, TMC6, PCGF5, CADPS2, TNFSF4, DCTPP1, C1S, SPARC, GPC4, MAP3K2, DUSP11, TNS1, HUWE1, PCDHB10, MCM4, SNX9, HR, MAP4K5, CWC22, PCK2, CHRM2, ZSWIM4, FANCI, PHKA1, NEFM, MFF, TTF2, STMN1, DENND10, PYCARD, CHEK1, RPS27L, LDLR, OTULINL, SORCS2, NACC1, AHNAK2, PLSCR4, LIMS2, RMDN2, SCARA3, TPX2, NMI, SAT1, ALDOC, SMAD6, CYP26B1, FLCN, LPAR1, SULF2, VPS11, JAK2, DNAJC9, MFAP4, B3GALT2, SMAD7, PTPN4, COA1, TM4SF1, NEFL, GFOD2, NKX2-3, TLCD2, APLP1, GALE, ZDHHC1, FERMT1, GOLGA8S, POU2F2, GATA2, SLC4A3, ATXN1L, TP53I11, PNP, MAPRE3, HMGA2, SEMA3F, CETN2, EZH2, PDPN, KIF22, KANSL1L, EIF5A, MAP3K8, ADO, LGALS1, PCLAF, MTARC2, PDK4, HEXB, HEXA, JPT1, FLNC, PGGHG, RAD51, FKBP3, RAB11FIP1, FGF2, ROM1, COL14A1, PDCD4, MLKL, KRTAP1-5, PLEKHH2, SCARF2, SUSD1, APOBEC3B, LRCH2, BMP8A, CENPK, ARL4C, APOO, AEBP2, TFPI2, BAMBI, GATA6, MEGF10, CNKSR2, ANO4, LARP6, KLF9, SOCS2, JDP2, EMILIN3, KLF10, SLC25A5, SULT1C4, TUSC3, DPH5, CREBRF, RAD51AP1, SEMA3A, FOS, PRR11, TLR4, DNAJB2, LFNG, LRRC17, RARA, C2orf68, AMD1, TRIM46, TNFAIP2, GRAMD1C, HMGA1, CENPE, PLBD2, DIS3L, PUS7, ODC1, SLC38A6, CDH2, SUGCT, MICOS10-NBL1, LYPD6B, UBE2C, PHYH, GABRG2, CHSY3, BMF, CTSL, KCNS3, CPT1C, PSAT1, ATG16L1, NKX2-5, SPATA18, MGARP, INPP4B, COL11A1, RCHY1, JCAD, CDC20, KIF2C, PPP1R3B, MAB21L2, RASL10B, C4B, PAN2, ADK, ARHGAP22, TVP23C-CDRT4, USPL1, ALDH3B1, ZNF514, DOLPP1, ZNF558, PARP1, CEP152, PTGER2, ATP2C1, UAP1L1, SPG21, ANGPTL2, SLC5A6, ZNF706, DAAM2, GNPDA1, PPP1R12B, SEZ6L2, SLC31A1, KLF11, BCKDHB, ASPM, CD24, BPGM, ZNF800, CCDC9B, LRRC8C, C8orf58, TBC1D20, PLEKHA6, SPAG16, DNAAF19, SFXN1, NCEH1, TSPAN12, RAB27B, ELMOD3, PKDCC, OLR1, ZYG11A, NCKAP1, CSAG2, TUBB, PPP1R21, ASF1B, ITGA4, SPIRE1, CCDC142, MMP2, PAMR1, A2M, ZNF302, FEZ2, RNASE4, LBH, SNPH, THY1, ANKRD33B, WDFY1, FOXJ2, PIGH, LSAMP, KLHDC2, TCN2, ARHGAP6, PCBP2, ITGA11, CYP27A1, NPTN, TMEM150A, LANCL1, TGFBR3, WNT2, ACKR3, FCHO2, CYBRD1, MITF, FSTL5, PLEKHF1, MTMR10, TMEM44, MAT2B, ESCO2, ANXA4, KIF20A, ST3GAL1, ENC1, ADAMTS7, RAP1A, DSC2, NADK2, ITGA6, BTC, TNS3, FAM117B, EGFL7, CERT1, FSIP2, RPAP1, ZNF75A, MMP11, PPM1F, FAT1, SH3D19, HEPH, MICA, ARNT2, REV1, PCDHGC3, PXK, SCN8A, FOXO3, IGDCC4, GULP1, SERPINB7, DUSP3, NDC80, ABI3BP, THNSL2, ZNF140, ERG, RAP1B, RASAL2, TSPYL5, IMPA2, LRRC1, PIK3CA, PER2, ABCB1, ZFHX4, CDCA7, GADD45G, VWA5A, SP100, MCTP2, DUSP22, EXD3, HSD17B6, SMOX, RTKN2, TBX2, RGS3, NDST3, CYP3A7, C18orf54, ZNF585B, MYRF, NES, NUDT15, SYPL1, PTGFRN, ATAT1, ZRANB1, PDHX, LAMA4, SHC4, IAH1, CDKL1, OMA1, STIMATE, SYTL4, CDC42EP3, VDAC3, TRIL, SELP, CDC6, STARD13, TMEM176B, EGFLAM, CAMK1D, AMY2B, ARL3, ADAMTS12, CIAO1, NEDD9, ZFYVE9, ITGA8, SSTR1, NDRG4, IRF2, RORA, ZWINT, L1CAM, PCDHB12, DUSP4, ADI1, H2AX, SNCG, WIPF1, PRDX6, TTC39B, DDAH2, DCBLD1, GRPR, NID2, PTPRG, DLL4, ESYT1, MIMS2, CCDC3, TNFSF15, CSAG3, USP54, TMEM127, KDSR, TUBB4B, ARL8B, RSBN1L, IGF2BP1, MANBA, GREM1, CXCL1, PIK3R1, PRKD1, NKX3-1, CD276, TMEM18, ZSWIM8, CRTAP, B4GALT6, DTD2, SOBP, NALF1, ECT2, NKX3-2, ANKRD12, TANC1, HDAC5, ADARB1, TMEM119, SOX12, ALDH1B1, DNAJC21, RALBP1, KIF18B, SNX4, PCNX2, BNIP3, NXPH4, NREP, ITPK1, SFXN2, DTL, SEMA3C, ATG13, EMC1, CLSPN, NBPF3, BMPR1B, CTDSP1, CLCN4, DPP4, DIXDC1, MTA2, SHC3, PATJ, NEMP2, AK3, PRR16, PDK1, STK17A, PCOLCE, TANK, SLC22A15, TMEM117, RETSAT, EPDR1, LYST, ABCB9, MRTFA, CBX1, KIAA1549L, ACACA, MYZAP, FADS3, PSRC1, LYPD6, POLE2, C4A, SERPINB9, MKI67, FOXP1, KIF16B, EMB, DNAJB9, MMS19, RAC3, CASP7, MLEC, STAT6, ZNF395, TIMELESS, PJVK, CTSB, SPC25, INKA2, GPR17, LTBP4, VARS1, IFNGR1, NPY, FLRT2, CDH4, CCDC18, TRPC4, HTRA3, MGMT, BUB1B, ALDH1A1, CRABP2, POLR1F, WARS2, NPR3, PCDHA5, TNFRSF10A, OSR2, PVR, CAVIN2, SP140, PTK2B, SLC1A2, LBR, ACTBL2, ASNS, PLOD2, NETO2, PPIP5K1, F2R, ART3, ACTR1B, SPOCK1, SEPTIN6, HELLS, NDRG1, CNIH3, KCTD12, KIF14, CLEC3A, TENM4, WDSUB1, PIK3R3, PPAT, UNC5B, TAPBP, ALDH7A1, GPCPD1, OTUD1, PACC1, SNRPA, FRMD4A, PCNX3, SGMS1, ELOVL1, RECK, EIF4E3, MAPK11, HOXC6, PIAS4, CAMK1G, TM9SF2, SLX4, TEDC2, ROR1, RFTN1, PTGS2, STC1, HMGB3, SAMD9L, OSTM1, RNF182, ULBP3, KCNC4, TRNP1, DNMBP, PODN, KIF26A, PLCB4, FGF12, CYP2E1, ASB1, SLFN11, TNFAIP3, BHLHE41, PLAGL1, GPNMB, RASSF5, FGD4, NEK2, NOG, ANO3, HEY1, HSD17B11, MAGEA2, IPO4, TRPV2, MSN, WDHD1, PIK3IP1, SYBU, MFGE8, NOMO2, CENPL, TRANK1, SV2A, TRAM1, PPP4R3B, KCNMB4, FPR3, ABHD17B, CD69, L3MBTL3, LCTL, MGAT5, SLC25A36, SH3YL1, TBC1D4, CALD1, ODAD2, RCAN2, ACTL6A, POLR1E, SMAD9, KIF4A, PTN, ADORA1, ABRACL, PCSK9, PDZD11, TRIM68, VAPA, NPAS3, SYF2, ALG5, PCCA, FBXO32, IRAK2, FBXO8, CFAP418, ZNF469, IGFBP7, DHRS2, ZBTB18, OSBPL1A, BAX, COL16A1, NR1D2, NPNT, SESTD1, NUDT4B, CEBPD, RUMY2, TIGD2, COL8A2, GRIA1, PTK7, SNCAIP, MXD1, RIN1, PPFIA4, DYNLT3, AIRIM, PLEKHA1, COMT, INSIG1, DDR1, TES, AMOTL2, CD320, PTGDS, POLB, GLRB, ARHGAP5, PLPP1, TMEM59, NFYB, NDUFA9, AHCYL1, MAGEA12, ARHGAP20, APOL6, MTHFD1, C1R, RASGRF2, WHAMM, PAPLN, PLAC8, MTHFD2, ADAMTS5, JPH2, KIAA0513, EHD1, GFPT1, NUDCD2, CACNA1C, TTK, CD248, CACNA1H, CAT, ARSG, JAK1, KLHL24, RABL2A, BZW2, PINK1, SLITRK5, SH3RF3, MAN1C1, C3AR1, WDR76, SPAG5, WDR86, GPD1L, PACS1, ETV4, DNM1, STOX1, GANAB, HOXB9, SMIM10, FGFR1, BIRC5, TMPO, SLC2A1, CRYAB, PROCR, POLQ, IL18R1, SPIDR, HCLS1, NME7, HMGCR, CREBZF, KALRN, SDSL, RFLNA, NSDHL, ETV1, FANCA, KDM3A, SLC2A4RG, BCL2L2, CXCL12, ZNF711, DDA1, ANGPTL4, B3GALNT1, PPP2CB, ZDBF2, TMTC1, TCEAL3, ALDH1L2, RFTN2, NFIX, ARHGEF6, SUPT7L, PDE11A, TEX261, NR2C1, NUAK1, SYPL2, MCM5, FAM193B, AVPI1, CELSR1, UQCC5, POLE, GARRE1, ETS2, CXADR, STAT2, SSC5D, CSPG4, OSBPL3, RNF144A, OXCT1, DDIT3, TMEM140, LDLRAD4, GAREM2, ANGPT2, CHRM3, EPHB4, CCN1, LTBP2, PDE1A, INSR, SGK3, DSP, TYMS, FABP4, BRIX1, NCAM1, ARRDC4, TUBGCP6, ZBTB44, MTUS1, AP3B1, TROAP, OPN3, UBA7, CRIPT, TEDC1, LRRC58, CBS, SLC16A7, CLIP4, AIG1, MTMR3, EHD3, TUBB2B, RNF103, ZNF22, ZNF680, RAVER1, TK2, SYNM, CIT, ACTG2, TMEM88, DPYSL3, HS6ST2, BMPER, ITM2B, NSD2, NBR1, NFE2L3, ZNF710, PDE7B, CCDC80, NSG1, FERMT2, SPTLC3, KIF20B, CHORDC1, PELI2, APOBEC3C, CSF1, EPB41L1, ACYP1, IGFBP3, SLC16A12, SKIL, MSMO1, ATAD3A, FAM135A, MTURN, GATAD1, CENPU, IL27RA, FAP, ACLY, ABRAXAS1, WDR19, ADAM12, SREBF1, THRB, EIF5A2, STK10, TRAF5, KCMF1, RND3, RNF149, CHCHD2, C1D, CDIN1, DPF3, MALL, SPON2, PLEKHA2, TERF1, PTTG1, FDFT1, RBL2, EGLN1, NPC2, PHACTR2, NFE2L2, HHAT, RBM47, MBNL2, SUFU, ARHGAP19, SCG2, YBX3, ENTPD6, SIPA1L2, NCAPH, TLN2, POLR1G, CSGALNACT1, NOMO1, INPP5B, EGF, ANGPTL1, SH2D4A, CBX6, WASHC4, HIF3A, KAT2B, CD44, STC2, ELSPBP1, RB1CC1, MAD2L1, DNAH5, CLU, FBXL7, SYK, PRLR, TTC14, VGLL3, SLC35D2, REC8, ANKZF1, SLC12A8, ALPL, TGM2, FHL2, TP53I3, RHOBTB1, SCD, CISD2, EBF3, SDC1, GALNT4, LAYN, CEP85, ICAM1, SLC19A1, NBL1, NDUFS6, SLC43A1, SLA, TIMP3, ATF1, KRT18, LRATD1, CCDC68, BAHCC1, SIK2, KIAA1671, TRPC3, MED13L, ORMDL1, WEE1, ASIC1, CCNE2, GPRC5A, AGPAT5, RAD54B, WDR72, TRIM63, DENR, HMGB2, RIN3, LRP1B, RBM20, GUCY1A2, DUSP5, SH3KBP1, MMADHC, LAMA2, CD302, KIF15, FKBP5, TEK, EDN1, SOX9, LAMA3, PODXL, MYO1B, ALDH4A1, RGPD5, CENPF, RPRD1B, SLITRK4, SLC25A13, TRIM24, ARHGAP18, HSPG2, ADAM33, SRPK1, BRINP2, DYNC2I2, COL13A1, STK40, LSS, PRICKLE1, EMP2, SRRM3, MCAM, STXBP5, LGALS8, KRT8, SCN9A, ABCC9, LANCL2, S100A6, SCARF1, TRIB3, TM6SF1, TRAPPC13, NAALAD2, ARL4A, EHD4, SNTA1, HIC2, SEMA4D, ACSS1, WDR4, LIN28B, IPO5, CDH6, MDH1, WDR77, GLI2, CDCA5, INHBA, DEPP1, CLEC14A, CLK4, TK1, QSOX1, PCDHA10, NRN1, PCMTD2, UBE2B, CAP2, KANSL3, RARB, IKBIP, PLAG1, KREMEN1, DAZAP1, JADE3, RTN4, RAMP1, CCN2, DZANK1, CCT5, COL21A1, DPP3, DDIT4, GGH, EEPD1, ADSS1, GLS, DSG2, MAP2K5, NYNRIN, SUCLG1, MDFI, ZNF25, MCM7, NLN, SNX18, TNFRSF10C, CHRDL1, FKBP14, MOAP1, PHTF1, PLAAT3, ANKRD23, IFIH1, TPRG1L, GINM1, PRX, C1RL, NCAPD2, ZNF503, MYBL2, FBXL19, LRIG1, PIP4K2A, TMEM183A, DIAPH1, MZT1, MPPE1, DIAPH2, AK5, NIBAN1, FILIP1, CDH13, GPR137, ACVR1, FASN, C1orf35, FADS1, USP51, PRC1, HOXB13, MXRA8, STOM, MITD1, MVK, HPCAL1, TMEM8B, HAPLN1, SMIM19, SEPTIN5, IQUB, MAGEA2B, ZNF397, PAK3, LCLAT1, PCDHGB5, S1PR1, JADE1, N4BP2L2, MFRP, BUB1, GRAMD2B, CSAG1, TGFBRAP1, ELOVL2, SHB, OGDH, PLCB1, FEN1, FHIP2A, CSNK1G2, RAB29, PDZRN3, BCL2L11, SETDB2, EPHB2, PIGA, C2orf72, ADCY7, RIPOR3, ICA1, MLLT11, SYDE2, TNFRSF11B, TMEM154, FAM89A, OSBPL5, MTMR7, DOCK10, NDUFC2-KCTD14, CHMP2B, TACC3, GPR173, TENM2, TRIM5, PRPS2, SH3BGRL3, HTR7, HOXD8, APOL3, CD83, GPC3, NALCN, TMEM35A, CD47, PCDHA7, GPN1, TUBB2A, CNN3, NUF2, DKK1, ADM2, ROBO1, CLIC1, PDIA4, SPATA31H1, ZNF7, GOLGA6L9, ADAMTS19, HOXC8, TACC2, EFNB2, GABARAPL1, GALNT6, UHRF1, HNRNPU, GALNT2, AP1B1, RNF41, NRG1, ALPK2, MCM10, FZD7, SPRYD3, TOP2A, PGAP4, LIPA, CLK1, FLVCR2, CKAP2L, THAP6, SLC7A14, DHRS4L2, TNC, ACP1, STIM1, FKBP1A, PARD3B, MVD, CCNK, HAS2, ENG, LDHA, ZNF549, HNRNPA1, RIOK3, TICRR, RPS6KA2, BCL6, CNOT11, CHML, HBD, P4HA3, RRM2, CDIPT, PAPPA, ADGRA2, FOXN3, HOMER1, UBASH3B, HOXA11, RAB3D, FBLN2, DNPEP, ALDH1A3, PTH1R, AKR1C3, CKAP2, AK4, LRP8, FAIM2, PCBP3, PPFIBP2, CBR1, PLA2G4C, CIRSR, ABHD4, SOCS6, KIZ, GGT5, PLK1, OLFML2A, POP1, HACD3, CLIP1, CPXM1, COL25A1, MSC, BRD1, MDC1, ZFHX3, BICRAL, SAMD9, EPS15, NAV2, FZD1, GASK1B, CSGALNACT2, CACNB3, EMILIN1, SPSB1, LARGE1, NFIL3, GPR137B, TMEM200A, PIMREG, KCTD15, RAB2A, SQOR, SEPTIN4, DNAJC15, MASP1, NEDD4L, UNC5C, ERCC3, CD55, RUSC2, RDH14, ZNF777, IL1R1, JAZF1, CDC45, EFNB1, KLHL4, RAB27A, PLPP3, EPHA7, ANKRD1, TTLL5, NPY1R, GALNT15, SELENOP, ADAMTSL1, RAB8B, PBX1, ATP6V0E1, SAMD5, IL7R, CHD7, FBXL13, CADM4, LRRC32, CRISPLD2, PDE1C, CTSO, ERG28, S100A16, RGS11, MKNK2, NRP2, NR2F1, STAT5A, FBN2, ACAT2, ALKBH3, COPS8, FLRT3, NTM, ZNF2, RBM24, RSPO3, NEGR1, EPB41L5, ADGRL1, PRRG1, CXCL6, NUPR1, SLFN12, IL2RB, GPSM2, MEX3A, FXYD6, HPS1, KNL1, PRICKLE2, KDM7A, CAPN1, PLA2G4A, SNX30, DACH1, AGAP1, CANT1, WDR27, MT2A, PMP22, TIGAR, CRIP2, ERCC6, ZXDA, FBXO33, SP3, RBPMS2, B4GALT4, ZMYM2, MCTS2, TMEM9B, CEP95, TMCC3, ARG2, FOXM1, IFT70A, SVEP1, STARD5, NXN, APCDD1L, CPEB1, ARPC1A, EDIL3, LAMB3, SHISA2, GMCL2, SHF, DSC3, EPAS1, VANGL2, EARS2, VPS26B, PROM1, CEMIP, ITGA1, LRIG3, KDR, FUCA1, KLHL29, LDOC1, PPP1R13L, TRIM4, KIFC1, CPT1A, FBLN5, NCS1, ARHGAP11A, USP38, RMI2, CELF6, MLLT3, FBLN1, AURKA, RETREG2, RGS17, DUS2, COQ7, PARP6, PLA2G3, CNTNAP3, HOXB8, BEX1, TIMP4, CDCP1, PIK3C2B, DNASE1L1, GUCY1B1, CD99, MEGF9, ERCC6L, ARHGAP24, COL4A6, ZNF37A, EBF4, HLA-F, SEMA6A, SBSPON, CCNL1, C1orf198, GOLGA8B, SIPA1L3, DDIAS, NR4A1, NEFH, JMY, SLC2A12, CYB5D1, GLRX, CDCA7L, COL18A1, GSE1, HOXB2, LMBRD1, G6PD, C1QTNF7, GTSE1, NUSAP1, CACHD1, MAP2K6, ITPR1, KLF13, ELOVL6, PKD1, CCDC34, CAMK2N1, ITGA10, TMBIM1, CCNA2, INAVA, EFTUD2, CENPI, MOB4, GUCY1A1, SIRT1, ADAMTS3, ACTA2, NR3C1, EPM2A, LAMTOR3, SLC52A2, SLC38A2, ISCA1, PSAP, RIN2, DIAPH3, BMP2, MALT1, SNRNP40, FAM13A, MAMLD1, BMP4, MAP3K6, COBLL1, GLYCTK, CD163L1, ACSS2, TSPAN14, ANKRD44, EBP, MYBL1, ARHGDIB, PLOD3, CMIP, CDCA2, ZBTB38, FRY, SORD, PPARG, STBD1, SYT11, NELL2, RPN2, B2M, RAB12, ZNF462, NFKBIA, LXN, SWAP70, SLC35F5, ACCS, AFF3, ARID3A, PRKCZ, EFNA5, HK2, UGP2, PGRMC2, JAKMIP2, LURAP1L, NME1, SLC44A5, CCDC88C, NDN, SQLE, SLC2A6, C4B_2, IFI44, CDKN2AIP, GPR176, FBXO4, APAF1, INHBB, CCNF, GAS7, LMNB2, SFT2D3, EEF1A2, EDEM1, SF3B3, ABHD15, SHCBP1, NUB1, A4GALT, ALDH5A1, CSNK1D, AKR1C1, RBPJ, HS1BP3, NCLN, DNAJA4, LMCD1, CYSTM1, XPO5, BCO2, LMOD1, APCDD1, LRP4, MASTL, PEAR1, COL12A1, GOT2, CTIF, KIF11, LZTS1, VPS26C, DCBLD2, WNT5B, COL4A5, PTGR3, PLPP4, TSC22D3, CCNL2, IRS2, IQGAP3, ST7, STMN2, HEMK2, RGS4, ZBTB10, NR5A2, CBX7, HPSE2, NCAPG, NEXN, LMF1, EMP1, MARCKSL1, MAGED4, MRAS, ADAMTS15, ARHGEF25, CDR2L, COMMD3-BMI1, MXI1, VIM, MOSPD1, BEND7, APOL1, KLHL14, PTBP1, KIF3B, CNTN3, AGFG1, ANKRD49, PRDX1, SLC38A1, FSTL3, SFRP1, GTPBP2, AOX1, ATXN1, ZBTB16, LTBP3, ALX1, CPQ, CYB5A, NAB2, CD99L2, SLC1A1, SPTAN1, CRY2, LPCAT3, IQCK, ZNF419, MAP3K20, PRPS1, EGR2, RANBP3L, SFMBT2, CBLB, CCDC86, STK36, ATP1B1, E2F7, NFIB, TTYH3, CA8, TIPARP, INTS4, PXYLP1, MAGEH1, HBP1, MARCHF7, MFSD6, TMEM185B, NUDT4, CDC25A, PIEZO1, F11R, SAP30L, PNPLA7, SEC14L1, COPS6, ZC3H6, CHN1, CRMP1, SEC31B, THBS2, CENPA, ALKBH5, FAM111B, TMEM86A, SLC1A4, MBIP, BRI3BP, PLIN2, CDKN2C, MAOA, INPP4A, ALKAL1, IRAG1, UBE2D3, CHST2, TRIP13, MT1E, CCDC50, MACROH2A2, GBE1, CRISPLD1, DPF1, PLPP2, VDR, SEC23B, EPS8L2, TPCN1, POFUT2, C22orf39, TRAK1, GLG1, GAB1, CASK, HOXB3, AFTPH, TUBE1, SLC49A4, SESN3, TCP11L2, FMN2, PPT2, TWSG1, RHOB, DLGAP5, PPP1R3C, FBXO17, SLC25A14, LAPTM4A, SSR1, C14orf132, BTG1, PKMYT1, NCAPG2, STAR, HOXB6, SMIM3, SMPDL3A, LUM, HECTD2, AURKB, HDAC9, MTR, VPS50, MDGA2, PPP1CB, TBC1D2B, ATG9A, ACSL1, PLK4, TMEM169, ASAH1, ENPP1, HIBADH, SLITRK6, TUBA1B, COL3A1, PCCB, DPP7, SLC7A7, PAG1, RARRES2, TRIB1, BCKDHA, TMEM97, SERINC5, HJURP, WT1, ELFN2, MT1X, MRPL1, NBPF1, AXIN2, ARHGEF26, TTC32, PDGFD, ARMCX2, ELL2, JAG1, EXO1, STING1, VAMP2, PCDH10, RALGAPA2, SEPHS1, MYH15, MCMBP, ECE1, LITAF, CCNJL, TAX1BP1, KCTD18, IGF1, GLMN, TRAK2, LPAR6, SYNPO2, ATP13A2, NAA15, ZNF467, SARM1, PARM1, PBK, CCDC71L, SPDL1, DTNA, HEBP1, CNNM1, TBC1D19, ABCA2, PLEKHA3, NOD1, CSTPP1, PDE4A, SH3BGRL2, TCF19, PROM2, CDH10, GRIA3, SH3BP1, PRELID3B, IRS1, MMP16, N4BP2L1, CHODL, NPY5R, SLC41A3, CYP2U1, MCM2, ATG2A, LHX1, TPM1, FABP5, CPE, E2F5, ANLN, TTC39C, PEG10, SRPX, ZBTB47, GMIP, PHLDB2, TFAP2A, LIMCH1, DRAM2, SEL1L3, HYOU1, PCDHA3, POLM, CBX5, TYMP, SPART, GNB5, ADGRG1, TXNDC16, EPHA4, ABCC5, HERPUD1, CCNB1, KLHDC8B, RRM1, NLGN2, TCEAL4, TMEM100, MRS2, SYTL5, SLIRP, SLC39A6, PGK1, LSM7, PCDHGB7, ASNSD1, PXDN, SMARCC1, NHERF1, CRBN, YIPF4, KCNMA1, STXBP2, METTL6, FAM43A, CALCOCO1, COL15A1, GSS, SELENOW, BRMS1L, TM9SF4, CYRIA, CNTNAP3B, FRMD4B, CDCA8, GALNT3, SLC66A3, MCU, TMEM268, GEM, LRRN4, ZNF880, METRNL, CARD11, ZNF354A, GABRA2, DIRAS2, FBXO25, CAPZA2, PFN1, SYT4, UBE2S, SVIL, PRDM11, RAD1, CALCOCO2, ZNF804A, FRZB, PALLD, POFUT1, GTF2H2, POLR3G, ADAMTS16, LGALSL, RTL5, TMCC1, TRPA1, G0S2, MOV10, GLUL, TSPAN13, HECA, DHRS3, CHPT1, STXBP6, TBC1D15, ADISSP, NDUFAF8, SRXN1, TAPT1, KCTD3, GRIA4, INPP5K, DIP2C, PRTG, OLFML2B, TUBB3, POSTN, TCEA3, GCNT2, GOLM1, SCNN1A, TRIM35, PLAT, KIF23, DCN, ISCU, HIP1, ZNF12, ZNF175, HOXC10, GALNT7, NPM3, MYNN, HOXA13, MTCL3, TRAPPC5, PLCE1, LPCAT4, PDGFRL, DHFR, DONSON, IDH2, SUV39H1, CDC14C, PRSS12, ZWILCH, PPP2R2B, RHOQ, ADAMTS1, HECW2, EAPP, CES1, ENO2, LDB2, SLC4A5, SLC1A7, ARHGEF3, PTPRD, CEBPG, SDC2, IGDCC3, TCEAL1, BNIP3L, SCRIB, SLC46A3, C17orf58, TSPAN31, LMNB1, ABCC3, SETD6, SGK1, CDC7, FABP3, SLC6A9, ZBTB21, AMN1, MYO10, CNN1, C1QTNF5, DAAM1, DPYD, GCLM, RGS2, SHMT1, KDM4A, GFRA1, INPP5A, ADGRL2, PCMTD1, TRIB2, TCP1, CERS6, SLC6A8, NRK, MST1, HNMT, TTLL7, FRMD6, ARID3B, TET3, KIF21B, PDE10A, VEGFA, F2RL2, CAPN3, UNC50, PTER, ELF1, RASSF1, TXNRD2, ZNF770, TMEM184B, BMI1, COLEC10, MEF2C, AMMECR1, ATMIN, ADCY9, PAFAH1B3, ANKH, MMP1, CEP89, AJUBA, DEPDC1, CAPN7, TLK1, LPL, ZFP69B, PRSS35, MAN2A2, NECTIN1, CPS1, PLAU, CDON, FBXO41, CYP20A1, RAN, DMTN, ZHX3, ATP6V1B2, KANK2, PPL, ULK2, ZNF286A, SSB, RGS5, ZNRF2, SNX6, RASSF7, PRXL2A, TMBIM4, RASL11A, TIAM1, MAT2A, SH3TC1, RAB23, SUCNR1, ATP6V1G1, PARP12, DHCR24, PLEKHH3, PNRC1, C1orf21, OCIAD2, ORAI3, NCAM2, TP53BP1, TMEM47, TMSB15A, CHIC2, PWP1, PFAS, TNFAIP8, PBX3, RNF114, LEPR, DMD, CIP2A, SLC14A1, BCHE, FBXL20, NDRG2, MAP2, BCAR3, SLC20A1, NARS1, NET1, C21orf58, FRAT2, PITX1, NOX4, DYNLT2B, MAP3K5, PTPRM, SIMC1, TLR6, KLHL23, RAPH1, MYOM1, RAC2, AMOT, ZNF333, RBBP8, FLT1, ADGRV1, C18orf21, PPIF, NUDT3, GAB2, CNPPD1, NOTCH3, RHOF, NOAZFP, SLC25A12, LRRC3, BMPR2, RABEPK, MACIR, PCDHGA11, STON1, PMAIP1, LIMD2, SLC7A5, PELO, CPEB3, CEP55, MLLT6, EZH1, DYNC1H1, VPS54, PIM1, VLDLR, REV3L, UBE2T, ACVRL1, ARHGEF28, PELI1, JAM3, SHC2, STK32B, ZNF548, RACGAP1, NOTCH1, GPR155, DUSP6, UBL3, IDI1, PDE4B, CMKLR2, ADGRL3, IGFBP2, MARCHF9, C16orf46, ZNF654, ERLIN2, HS3ST3A1, CHST11, MRPS18A, KBTBD8, POLA1, BMP6, EHBP1, GCLC, COQ10B, TEF, SOX11, B4GALNT4, PDE6B, CORIN, DRP2, MCCC2, DPPA4, COQ8A, CARD10, ORC1, GINS1, INMT, EGR1, KPNA2
